Paper: PMC7426581
Gene lists read by software from the paper's tables and supplementary files (Rummagene). Names were converted to human gene symbols, whatever the organism studied; row order is not kept.

Column: mmc2.docx-0-Gene
Caption: Application
Genes (7): LYRM4 ACO1 FXN ISCU CIAO1 CIAO3 NFS1
